Source: Rummagene, which extracts columns of genes from supplementary tables. Genes are given as human symbols even where the study used another organism, and not in the table's order.

Genes (5): ESR1, FBXL6, FBXW4, UBE2T, WRAP53
Column: 12672_2025_1768_MOESM1_ESM.docx-1-UbRG_1

Genes (5): CCNF, DCAF13, NSMCE2, RNFT2, SHKBP1
Column: 12672_2025_1768_MOESM1_ESM.docx-1-UbRG_2

Paper: PMC11751366
